Paper: PMC9946831 (part 1 of 3)
Gene lists read by software from the paper's tables and supplementary files (Rummagene). Names were converted to human gene symbols, whatever the organism studied; row order is not kept.

Column: 41586_2023_5710_MOESM4_ESM.xlsx-Figure_1-Fig1b; 41586_2023_5710_MOESM4_ESM.xlsx-Figure_1-Unnamed_36
Genes (76): UBE2L6, BST2, GCH1, PARP12, PPM1K, IFI6, TAP1, IFITM1, MX1, RSAD2, IGFBP2, OAS2, HLA-C, TNFAIP3, IFIH1, NPAS2, DHX58, IFIT5, CXCL10, GBP5, OAS1, IFI27, GBP4, IDO1, CDKN1A, CXCL11, IFITM3, EPSTI1, DUSP5, USP18, PSMB9, TMEM140, PLAAT4, OASL, IFIT1, LGALS9, EIF2AK2, RIGI, ABTB2, ISG15, IFI44, HLA-F, TNFSF10, COXFA4L3, IRF7, SERPING1, CCL5, GCA, XAF1, STAT1, PLSCR1, GMPR, FBXO6, LY6E, CLEC2B, TNFAIP6, TLR3, BATF2, ATF3, PDGFRL, IFI35, RTP4, DTX3L, TNFSF13B, IFI44L, LAP3, HERC6, IFIT3, MX2, SLC15A3, SAMHD1, OAS3, SLC1A1, GBP1, CCL2, SP110

Column: 41586_2023_5710_MOESM4_ESM.xlsx-ED_Figure1-Unnamed_29
Genes (1944): CNTRL, SNRPD2, RPL5, RPL4, BUB1B, NUDT11, QTRT1, SDHAF3, MYLK2, ARHGAP22, CCDC18, FH, KIF15, PEPD, SFN, CALU, MET, CCZ1, CHCHD6, BLMH, UCHL3, CILK1, GABPB1, FARS2, TAF9B, RAD54L, PODN, CD59, SIGIRR, CDC42EP5, GPC6, POLE3, RPH3AL, ZNRF1, DOLPP1, NXPE3, CDK2, RPL29, RP9, LGALS1, UBE2J1, HOXC10, MPP7, NCAPH, FPGS, SPMIP5, EIF2B1, MYB, HMGN2, CEP85, COQ3, RAD51AP1, ACADSB, BRIP1, PHB2, MYO5A, CAVIN4, ADAMTS4, CCNH, OR2W3, PPP1R13L, QSER1, DICER1, C2CD4C, TAGLN2, SYNC, SH2D5, NUP205, VWA1, ZNF730, PLK4, STX2, CAV1, CD274, LRRC4, SMARCE1, AR, OBI1, RDM1, MSRB3, PEBP1, TFAP2A, GLS, C4orf33, PXYLP1, CPPED1, PRR22, ZNF449, TIMM13, LANCL1, DUT, COL1A1, LBH, PSG5, HAUS1, GTF3C6, ARHGAP42, MRPL58, GCNT1, RHOA, APCDD1L, TRIM61, CHLSN, DOT1L, NUP37, TK1, SPRYD7, VASP, SCFD2, FSCN1, SUN2, PMF1, CDCA7, KANK1, H3-3A, BLM, MAZ, ID4, KCNK2, DBNDD1, AMOT, ZNF675, CCNB1IP1, PDSS1, RBL1, LAS1L, SLC9D1, PLCB1, COL5A3, CCNA2, SOCS5, ARHGEF10, WDR1, PPP2R5D, MBD3, MVB12B, MIOS, WWP1, SLC4A8, DSG2, KRT81, SAPCD2, CNN2, KLHL13, IFFO2, HEATR3, TRMT61A, SYNE2, GUF1, PYCR1, RAD51, SLC19A1, TMEM126A, VARS1, KIF23, YBX1, HNRNPM, NUCLEOLIN, ADIRF, NUP62, RAD54B, GET3, TBXA2R, SLC29A1, PPP3CB, SUCLA2, CCDC85C, KIF18B, CDCA5, TBCD, WDR77, ANKRD2, HACD4, PDHA1, CTIF, NPFF, MCM10, TUBA1B, FAR1, CENPU, GFAP, EML5, SLIT2, SMS, DFFB, GSPT1, EXOSC2, SMAD9, EGFLAM, SNX5, KATNBL1, RRP15, NUF2, DOHH, VANGL1, PI16, RPL24, ID2, NIPSNAP2, PSMD2, METAP1, MAGEE1, AARSD1, MSN, PPP1CA, OAZ1, RAN, KDM1A, DUSP9, TESMIN, AP2B1, CDC25B, SPC24, GSTCD, SFPQ, FZR1, ARL6IP1, ANAPC15, NTMT1, CSRP1, LRRC40, NR2F2, LRRFIP2, PDE10A, CENPP, MEIS1, CALHM6, SMYD5, AAAS, MYH10, HS3ST3A1, PFKP, EIF4EBP1, SETMAR, RPS7, PPP2R3A, FANCB, NAV2, SYNCRIP, GEMIN5, NEDD1, BOP1, PIGF, CDC20, AGPAT5, LSM4, ANKRD13A, KIF2C, MCM7, MAP1B, PLCE1, NDUFA11, PARPBP, EEF2K, SLC35G1, NSUN6, EDA2R, SNRPD1, RPL27, ECSCR, KLHL23, NEFM, TTC27, FAM180A, LOC102723475, TPGS2, ALDH1L2, PUS7L, ANKRD28, UBL5, DSEL, FGF5, PRELID1, ITPRIPL1, PFN1, RPL7A, TPX2, CUL4A, KIF11, LIN9, HIC1, SUCLG1, LIMA1, WDR62, APOBEC3A_B, DPF1, ROR2, DNMT1, NUDT15, HSPA8, ILF3, NOC4L, GNPAT, SAC3D1, MVK, IRX2, PARVB, UQCC2, RPL18A, POP1, NDUFAF4, GNPNAT1, WNK4, KXD1, DNAJB1, CLDN4, NPM3, ANP32B, CENPO, CRIM1, SRI, CENPA, ADAMTS6, TIMM44, BZW2, EBNA1BP2, DMAC2, POLD2, SMC4, SEC16B, PPP2R5C, TDRD9, PYROXD1, DPF3, NUDT1, DLX1, AADAT, FXYD5, SHMT1, PLPP4, ITGB3BP, RPS6, DHCR24, MTHFD1, IRAK1, GEN1, TRMT9B, FKBP5, EEFSEC, CLIC4, DCAF15, ATIC, CSRP2, MBOAT1, KHSRP, FBXO5, CASZ1, CKS2, SGF29, FAM171A1, TMEM168, HUNK, DIRAS1, DUS4L, CPNE3, NDC1, ETS1, PLS3, STIL, CRACR2A, YWHAH, AJAP1, GBGT1, ALCAM, RDH13, GPER1, RPS8, DDX39B, PPP1R13B, DHFR, GLI1, SLC7A1, MIS18A, DPPA4, NEU3, SCHIP1, CCDC15, GPAT2, ZNF326, TTYH2, SACS, CCNB2, PLK1, CHRM2, S100A10, PSMG1, SH3GL1, SGO1, HMBS, TAMM41, YWHAZ, KARS1, MBNL1, NARS2, LBR, LRRC8E, CLN6, ADAMTS2, GALNT11, GATA2, AXL, E2F8, ELN, PLEKHJ1, ACAT1, ANO1, GINS3, ATP8B1, CGNL1, CTAG2, GCAT, NRF1, FERMT2, GPATCH4, HDGFL3, FRMD5, POP7, TOP2A, LSM2, FLNA, DEPDC1B, RRM2, CCNG1, NPW, SHCBP1, NGF, DDX39A, TMEM108, SYT15, HPF1, PLCB2, PPP1R12A, CHST3, ENAH, RABL3, GAS2L3, DPP9, CACNA1H, CD320, ZNF724, KIAA1549L, CBX1, FERMT1, SLC4A3, H2AZ2, ITGA4, MTCL2, EXOSC6, TNPO3, CD4, TRAIP, CAMK4, LMNA, PTMA, RAP1GAP2, MNS1, PUM3, MAMLD1, AURKB, RPLP0, XRCC2, SFMBT1, RSRC1, ANLN, ACTA2, PRELID2, NDC80, PDE1C, ETFA, MOB1B, IMP4, DES, WDR18, MRPL1, TCERG1, AUNIP, NMT2, GADD45B, TTI2, GEMIN2, SLC39A10, CDKN2C, ACTG1, MEX3D, IMMP1L, BGN, NUP88, METAP1D, PIN1, MSANTD3-TMEFF1, ZNF124, EXO1, SRSF2, KBTBD11, RFX2, SPTLC2, NUP35, POGLUT2, CEP78, C9orf40, RBM3, CDKL1, PDE6D, PTBP1, NEURL1B, CACYBP, SPTBN2, TMEFF1, MTMR7, SRM, NXNL2, PNP, FUS, DPYD, HNRNPA3, EEA1, AFAP1, ANAPC7, MED22, CTCFL, TSPAN5, VOPP1, HNRNPA1, TPMT, VCAN, REXO2, KIF21B, EXOSC8, ADAMTS15, DUS2, SET, TEAD4, SEPHS1, DHX37, NOG, NPM1, ABHD17A, UBE2S, PKIA, HSH2D, HBE1, NCLN, SLC38A5, PLS1, TMSB10, DNAJA4, SRSF1, CLSPN, NME1, KLF6, PIF1, PRMT3, RBM38, CDCA3, CCT5, LYL1, DDX43, NME2, HPDL, KIRREL3, PKN1, NCAPD3, MTCL1, SPRYD3, POLR3B, ARG2, KDM1B, ADRA1B, PABPC5, MYO19, TANGO6, SMARCB1, HYKK, RAVER1, FZD2, PLA2G12A, KNL1, COL17A1, ASF1B, ANKRD50, RABGAP1L, SSBP4, NSD2, LMNB1, TRIP6, FNTB, NIPAL3, IMPA2, ZNF784, EPS15L1, PCBP4, F7, CEP83, CSMD1, DLG1, CTNNAL1, ECSIT, PIGN, RTL3, PKMYT1, REXO1, EVA1A, C12orf56, PLEKHG3, ZNF77, CENPN, TNPO2, ACTB, IGF2BP2, SLC26A4, SLC8A1, ILF2, INPP5A, PTPRQ, NFIC, ORC1, SSR3, PAPSS2, LDB3, UAP1, RSU1, GTF3A, CDH6, KIF14, RBM12, TRIM28, GGCT, BCL7C, TOMM40, OPA1, CGB8, KAZN, GPD1L, TEAD2, NEK7, MELTF, NQO1, CTSH, COMMD2, CDCA2, CHAF1B, PPP1R14B, TUBB4B, MYO7B, PHTF2, DAZAP1, TUBA1C, TXNDC5, MCUB, LIMS2, RUMY3, ADSL, MOCS2, CAPN1, KATNA1, PAFAH1B3, RHPN2, ESD, RANBP3, EPHX2, DCN, SEMA7A, NCS1, GAR1, IL17RE, ZNF816-ZNF321P, MAP3K20, AGTPBP1, EXOSC9, SCUBE3, CNN1, POC1A, ADA2, GIPC1, DSP, PHF19, BRD9, RAB3B, FAXC, ARMC6, RBMX, EPS8, SENP7, HDHD5, RPL39L, HMGB3, PGM2, ANP32E, GINS2, ESRP2, E2F2, CEP41, HNRNPU, R3HDM4, GRTP1, SLC25A19, CPA4, TYMS, CEP128, MYBL1, PLXNA2, PSRC1, HMMR, COLEC11, RAP1GDS1, NUSAP1, GPI, MYBL2, TUBB, TCF7L1, GJC1, PTN, RUVBL2, SKIDA1, PHKB, INIP, CPNE2, UPF1, CCDC85A, CDCA4, CDC45, ERI1, SEC23A, CHAC2, CYFIP1, EBPL, HNRNPAB, ZNF414, DDX54, CDH4, SERBP1, HNRNPA2B1, EEF2, CEP89, XYLT1, CGREF1, ATP8B3, DTYMK, ZNF738, DCUN1D2, RUMY2, AP1M2, MRPL54, ACTR5, FAM228A, GABBR2, VEPH1, LMO7, TIE1, RFC3, CWF19L1, TPM3, UQCC3, PBX3, NLE1, NEFH, NOTCH3, ZNF813, CCT2, ELOVL2, RPS9, TICRR, SNRPF, ZNF678, MB21D2, GEM, DCLK2, FARSA, SH3RF1, TIMM50, POLR1E, RIOX2, NPTX2, POLR2J2, CCDC61, ZNF823, MED16, CCDC167, SMC6, CLEC3B, DCTPP1, NUP93, RBM28, ATAD3A, PWP1, ST6GALNAC3, UBAC1, PTMS, RPL23, PYGL, NOS2, SAE1, NPY4R2, ZWINT, NOS3, NANS, DKK1, RBM24, MCRIP1, ALG14, NUTF2, SPMIP4, EIF3J, DOCK10, MFAP5, PRKCA, NME1-NME2, U2AF1, CEP15, MAP2K2, TRAPPC5, DBF4B, TJP2, RPL6, HYI, LRRFIP1, HADH, NCEH1, HAND2, ECT2, G2E3, AP1S3, TUBGCP3, MRPL4, EIF3C, CDKN3, RRAS2, RPL10A, TIPE1, PLIN3, TTLL11, NETO2, THSD1, TES, C6orf132, MAB21L2, KDM8, ZFHX4, DMKN, P4HA3, SLC39A3, NUP107, SRSF7, SRSF3, TOP6BL, ENPP1, CACNG4, EIF3B, ZHX3, ZWILCH, FMN2, PPIA, C8orf88, ZNF239, RPL27A, RPL15, PFAS, HOXA5, PUS7, LUZP2, SSR2, SMO, SPAG5, MYDGF, PDE7A, ZNF681, DAW1, PA2G4, BCKDHB, ZNF30, PLPBP, SCARA3, PRPSAP1, PPIP5K2, SLC25A23, FDXR, PAICS, NUDT4B, FAM120A, NT5DC3, RFLNB, TINAGL1, ZNF90, CASP6, XPO4, MEIOB, DDX21, ZNF502, CARM1, HOMER3, HAS2, MRPL35, KNSTRN, TTLL12, EIF4G2, DYNLT5, GMNN, CXCL12, DVL1, CNKSR3, WDR5, BUB1, BEND3, BDNF, CHRNA5, FST, TUBB6, PPAN, CCT6A, PKN3, NDUFB7, AHNAK, WSB2, SMPD4, MMP19, FARP1, COL13A1, MATN2, ARPC1A, THOP1, RNF212, ACOT7, HOXA9, LOX, TEX19, ALDH4A1, MYO9B, MRTO4, CYTH3, MRE11, HNRNPC, SERPINE1, CDH2, NR2C2AP, PRMT1, MKI67, CDCA7L, IER5L, AS3MT, KCNG1, THY1, MPZL3, FER, STMP1, ACAN, TICAM2, NCAPH2, PAK4, DARS2, DDHD2, SDC2, TMTC4, IFRD2, CGB3, WDFY2, GNAZ, DLX2, LAPTM4B, PDAP1, AGK, ANKS6, CKS1B, RACGAP1, CSKMT, TRAPPC9, WDR12, VIM, ARHGAP4, CORIN, VKORC1L1, PLEKHA2, PODXL, CILP2, ADK, RAD18, E2F7, NGEF, BTBD2, ZNF860, MED27, ANXA1, RANBP1, KHDRBS1, OXTR, NEK2, RRM1, NRIP1, ZYG11A, DEPDC4, NUDT4, COX20, ESCO2, DBF4, HYLS1, WBP4, REEP4, WIZ, ARHGEF26, TPM1, NDE1, MYPN, EPB41L3, PKDCC, GSTA4, ADAMTSL1, DCK, KCNH2, PAWR, ALKBH7, SRRT, PEAR1, FLNC, KCNMA1, DNMT3B, IQGAP3, FN1, CCZ1B, UMPS, MYO10, PRKCZ, PER3, RAD23A, NAGA, MAGI3, MRPL3, GRK6, UBE2T, STIP1, NLN, HNRNPH3, DHODH, ZNF732, COG5, PKNOX1, KAT8, ALDH7A1, RGS4, THOC1, DOCK5, INHBB, TRDMT1, TNFRSF10D, HERC4, RBP1, MIPEP, BNC2, FIBCD1, NRIP3, SYCE2, SPTBN4, AKR1E2, AATF, TAF5, ZNF682, CGB5, PRC1, SDR42E1, RAC3, TRIM7, GALNT6, STARD8, ME2, FUT4, ZNF215, C1orf21, TAF7L, RASL10B, CS, PABPC4, CDC37, NOL12, DET1, UBA52, PRKAR2A, AEN, ITGA3, CHCHD2, RPS2, JPT1, SIRT2, C4orf46, CLEC14A, MGARP, RPF2, NUCKS1, CCDC92, KIAA0586, TONSL, ABHD11, CCNB1, FCRLB, MEST, DDX49, ARMH4, TAGLN3, CENPF, KRI1, QRICH2, NID1, GABRA5, NPR3, MEX3A, GEMIN4, HMOX2, CEP55, TMEM37, DISP3, TDRD12, ARHGAP19, MFN1, FBXO3, TOMM22, TUBGCP4, ARHGAP45, EEF1AKMT2, EEF1D, BTBD10, SETSIP, LAMC3, STX10, TCOF1, MED30, C11orf91, ODF2, ABCB10, RABEPK, SNX22, RPL12, EEF2KMT, GGACT, ZNF257, SANBR, CDK6, RCC1, URI1, RPIA, KPNA2, MIER2, CCDC88A, CENPL, EZR, MECR, ZNF557, MRPL12, NT5DC2, PITRM1, WASHC5, FANCD2, GARNL3, ZNF703, DDAH1, CISH, RPL36, MGAT2, GCK, BIRC5, H2AZ1, SORD, CIT, PHOSPHO2-KLHL23, GTSE1, DOP1B, CALD1, RAMP1, TRHDE, GSDME, EHHADH, S1PR1, SOX11, CENPM, TDRD3, ESM1, EDARADD, P3H2, PPAN-P2RY11, SYDE1, TYK2, CBLC, PKP1, PRR11, FLNB, EIF5AL1, FBXO43, CIP2A, SUV39H1, POLH, GRIK2, CLIC1, RPSA, ZNF737, MXD3, EML4, ENOPH1, LMNTD1, KIF21A, RPS28, CAP2, PAK1IP1, RWDD4, DROSHA, C8orf58, DLGAP5, PARP2, DEPDC1, R3HCC1, ZNF138, RRS1, PECR, CCDC86, GNG12, NTAQ1, LDHA, UTP20, ZFP37, GPR87, TIMM10, GTPBP3, PTPRF, ZNF202, HMG20B, GDPD5, PIP4K2A, KRT18, LTBP2, CHAF1A, IER2, TRIM59, SSX2IP, FBXL7, CCDC112, RHOC, CYCS, PKP3, TNFRSF8, MTFR2, MSI2, HIRIP3, CNN3, PGBD1, ZNF285, CRYZ, NXPH3, KISS1, ABCB8, CPAP, TRIP13, PGAP1, HNRNPUL1, MZT1, VRK1, CNTROB, EVL, PCLAF, RPL35, MTBP, GPM6B, SHQ1, CHSY1, TENM3, PRRX1, RCAN3, GCDH, NSMAF, WNT5B, MEF2B, CDH24, KIF17, NDUFS7, RAMP2, HOXA3, HEPH, KCNJ8, SKA2, GIPC3, SCML2, PMF1-BGLAP, MYL12B, CKAP5, ZBED4, SMAGP, KIF22, ULBP3, CEP57L1, FSBP, DNM2, CMSS1, LYRM4, ERGIC1, KPNB1, NOD1, CBX5, NECTIN1, TWF1, BUB3, PRSS21, FGF1, RPL22L1, STMN1, LZTS1, ANO4, SNX4, HNRNPH1, USP14, ANG, ZNF85, DDIAS, KIF20B, ZBTB46, SORBS3, TET1, ARL9, VDAC3, ELOF1, ANXA5, BEND6, AMD1, MND1, NRAS, RGS20, SMYD3, IER5, ZNF714, SLC16A12, DHX9, PRPS1, TMEM200C, RPS4X, TBC1D31, TMSB15A, IPO5, ZYX, CORO2A, MAP6D1, POFUT3, C21orf58, EIPR1, ERCC6L, TSEN15, NOP56, TLE1, SCLT1, NFIX, KCTD9, KIF18A, ANKRD35, TLR5, INCENP, PLEK2, KPTN, ATP23, HNRNPL, KCNS1, MACROD1, ZNF185, ZNF358, DTD2, GFRA1, FAM110A, CALR, MECOM, HOXA7, LANCL2, ECHDC3, SUMO3, HNRNPD, TBCE, APPL2, FEN1, DKC1, TRAP1, CALM3, OXCT1, COL5A1, RNF17, POLR1G, PXMP4, IPO4, ZNF300, SNRPA, PALS1, DNAAF5, CDA, FABP4, PABPC3, BST1, KHDRBS3, RAC1, KLF16, FERRY3, SUSD3, PARP1, CSPG4, DIAPH3, GPC2, APOBEC3B, FBL, PLAC9, CALM1, NAA15, SLC41A3, HELLS, RPL18, FIG4, CPS1, MAPKAP1, RNASEH2A, DUS3L, SHCBP1L, TDP1, RPSA2, ZNF492, FZD7, RPS15, CAPRIN2, CCDC138, FOXM1, STEAP1B, ICAM3, FOXD1, MZT2A, CORO1C, NCAPD2, TNNT1, SPC25, MVB12A, CDKN2D, GATAD2A, FAF1, CENPI, DDIT4L, SAP30, IDH2, PCDH9, MYEOV, BANF1, ZDHHC13, AKAP7, AP1S2, ELAVL1, FANCE, KIF20A, TAGLN, CDCA8, LMNB2, WDR4, GAB2, IGFBP3, SSRP1, SLC6A17, GFOD1, RABL6, HAUS5, PSMC3, CNTLN, HOXA6, PPIP5K1, DNAJC9, PIMREG, TACC3, MYOF, HMGB1, WRAP53, BARD1, DLC1, ZNF736, HLX, CLTCL1, UCHL5, TWIST2, MRPS9, RBMS3, DNA2, EFEMP1, PRXL2B, AFG2A, HAUS8, ACER3, DSC3, CDK8, ARSI, CIRBP, MPRIP, CMC2, BCL2L12, B4GALNT4, KRT7, CAMK2D, JADE3, RPS26, SLC35F3, NPY4R, DPYSL3, TMEM97, RPS3, TRMT10A, PEMT, FAM184B, MYCL, GALNT10, ARL4A, DTD1, ADGRG6, ANKRD18B, MSANTD3, GMDS, KLF2, VTA1, CALML4, ZFP42, DHPS, RNASEH1, COTL1, HSP90AA1, GPC1, SF3A2, METTL4, HSPA12A, ADRA1D, MYL6, NACC1, EIF3CL, MEIOC, FOXN3, POLR1F, ENTPD6, HDGFL2, WASF1, CMTM7, SLC38A4, NRXN3, NHERF1, SNAPC2, HNRNPDL, CASS4, HJURP, HDDC3, BUB1B-PAK6, KCNE1, RRP1B, OSTF1, TEK, HNRNPR, ZNF726, REC8, DNAJB6, CCDC34, SSTR1, KIFC1, FXN, RAB8A, ZNF440, CENPW, MTMR10, SGO2, LOC102724594, ZNF266, GRPR, PDE7B, ENO1, KIF4B, ADGRA2, PBRM1, TMEM47, SLC27A5, PABPC1, GUCY2D, AIMP2, LIG3, TTF2, GTF3C5, SLC44A2, MEX3B, ITGBL1, FITM2, CTTNBP2, POLA2, TRIR, ZNF101, IPO11, ASPM, MAD1L1, CFAP20DC, ACTL6A, FIRRM, ADISSP, FBLN2, TIMM9, CENPV, SKP2, ARHGAP33, TMEM18, NUDT10, SACK1D, CCNF, RPL10, USP13, APLN, USP2, CGA, LSM7, LONP1, RDX, TCHP, SMTN, NCAPG, IGSF23, SGTA, ATG4D, CPSF6, MBP, TPST2, GINS1, SMC2, MICAL3, ATAD5, ZNF100, CARD11, C15orf61, LRRC2, MTMR9, TFAP4, MRPL48, POLE2, SNRPE, NDUFA7, MTHFD1L, NIPSNAP3A, RPL3, SGK3, RPL32, MAD2L2, CAVIN1, NR2F1, SAFB, TSPAN18, PDLIM2, ERCC2, LMOD1, GNL3L, CC2D1A, R3HDM1, SPDL1, NAALADL2, SUSD4, PXMP2, ARSJ, TMEM130, TOMM34, ATP10A, ABCC9, C19orf53, EDIL3, ACTN4, FAT3, SLC25A32, DENND1B, SOAT2, PAK1, LRR1, ABCE1, FAM216A, FSTL3, RPS5, ZFPM2, TPM4, ESPL1, TPD52L1, C1QBP, CHEK1, CENPT, GTPBP8, MFGE8, TTK, PIWIL2, MIS18BP1, MARCKS, MEIS2, C12orf75, PYGB, RMI1, QNG1, FSD1, AKAP8, ATP11C, SMARCA4, CSE1L, TRIM6, MYRF, HASPIN, CACTIN, CTPS2, PPP1CC, FAM114A2, CHERP, ALDOC, DUSP14, CENPK, SMARCD3, CNRIP1, ABHD10, IRF6, AFAP1L1, PIK3R3, MPP1, ZNF273, MPND, SLC25A13, IQCJ-SCHIP1, SMARCC1, PTTG1, GAB4, TCF19, RPS23, RNF122, SOCS2, UPK3BL1, FOXC2, CCDC124, PKP4, GRWD1, SKA3, TIMELESS, DOK5, MTERF2, PBK, CDIN1, EIF5A, SND1, HHIP, GPRC5A, RTN4IP1, COL1A2, RRP9, FIGNL1, MBNL2, NPRL3, ALPK2, LYPD1, RUMY4, NCOA5, BCL2, UHRF1, SERPINH1, RWDD1, TBC1D4, CDC25C, PAQR9, ZNF711, GLTP, EZH2, PTGER2, ATP2B4, TCP1, RPS6KA4, FBLIM1, AGPAT4, PRKACA, GPSM2, SDC1, CCNC, TENM2, NREP, HAUS7, ELP4, AP1M1, TCF3, SKA1, PTPRB, LIG1, TMA16, FEM1A, SNCAIP, SFXN2, XRCC4, ZNF653, MICALL1, CERK, TUBB3, POLR2E, ZNF22, IL18, ALDH1B1, TFDP1, YWHAQ, AVEN, LRFN1, MALL, TMEM117, LIN7A, PRADC1, SLFN11, CORO1A, ECI2, LCLAT1, CARD10, NDUFA12, DSCC1, ACTR2, TSLIG3B, KIF4A, OIP5, KITLG, PRKAG2, TRIM58, ARHGAP11B, PSAT1, RBFA, ATP5F1D, OLFML3, GADD45GIP1, ZNF618, ZNF799, DCAF13, DIRAS3, CARS2, ADPRHL1, C8orf48, PCOLCE2, RTL9, PCDHB7, ULBP2, GNA11, MTMR6, RPL8, C3orf52, HSPB6, TBC1D2, SMC1A, EPS8L1, POLR3G, LSM11, MYCT1, OSBPL1A, CAV2, PGLS, RNF26, ICA1L, EIF3G, PINX1, KCNQ5, SPTB, LRRC3, SLC25A5, POLQ, RACK1, TENT5B, BABAM1, EFR3B, ZNF486, RBM14, UBE2C, CFL1, H2AX, DCXR, ARHGDIA, CENPE, CLASP2, PRKX, FBXO17, EPB41L2, GABRB3, CKAP2, KRT19, CBX2, ARSK, MAD2L1, ACTC1, CCBE1, AURKA, CBR3, TROAP, SARS2, UTRN, TUBA1A, C1QTNF2, RNF126, PAXX, NCAPG2, CCDC80, HEATR1, NOPCHAP1, OPHN1, MELK, TMPO, CDK1, NEIL3, RAD21, SDF2L1, SNRNP25, KPNA3, PALM3, KRT8, FOXF2, ANXA2, TEDC1, RPL14, ANP32A, BNC1, BORA, HMGB2, CNKSR2, CLPP, BTN1A1, ZNF254, BCAT1, YJU2, TRA2B, DCTN3, DCAF4, COLGALT1, HOXA4, LMO4, DIP2C, IMPDH1, UCP2, COPE, ANXA3, LRRC59, SPHK1, SMIM7, CGN, ACTR3B, CCDC190, TTC7B, WWP2, CNTN1, C8orf44-SGK3, SCN9A, RAP2B, ENOX2, PCOLCE, BCAT2, EIF4E, CAD, DYNLL1, FLI1, FARSB, ARHGAP11A, OSGEPL1, ZNF695, DTNBP1, CAP1, ZNF253, ALYREF
